Paper: PMC13791300
Gene lists read by software from the paper's tables and supplementary files (Rummagene). Names were converted to human gene symbols, whatever the organism studied; row order is not kept.

Column: v1.xml-TABLE_2-Compound
Genes (8): C12orf57, C2, C3, C4A, C5, C6, C7, C9
